Paper: PMC9792197
Source: Rummagene, which extracts columns of genes from supplementary tables. Genes are given as human symbols even where the study used another organism, and not in the table's order.

Column: aging-14-204418-s006.xlsx-Detail-Molecules
Caption: cell migration, cell movement, cell movement of tumor cell lines, and development of vasculature (**Supplementary Table 3C**)
Genes (451): CTDSPL, ALDH1A1, NIPSNAP2, CGNL1, SLC25A40, HOXA13, CMBL, AKR1B10, PTGR2, S1PR1, ACSM3, CFI, NLRP3, HSPA9, CCDC85B, PTGIS, SNAP25, ISG20, DUT, PDE4DIP, C3, TMTC4, COPB2, CNKSR3, SLC39A13, SEMA5B, SPRY2, TAB2, HIPK2, TWF1, SLC19A2, SMIM29, RHOBTB1, XDH, ZNF165, SFRP4, AREG, SOAT1, FAM13A, PHLDA1, ISM1, SWAP70, MZT1, ROBO4, C21orf91, LY96, CCDC15, IL6, ITGA2, IFI44, FAT4, PDCD1LG2, NR2F6, OLFML2A, SLFN5, FAM43A, SFXN1, ZNF395, PDZK1, NDEL1, SERPIND1, LRIF1, TRAF1, RBM43, CAV2, AMACR, APOL3, SAA1, AFF3, STC2, SLC35F6, HMOX1, XPR1, ADSS2, INAVA, MTRR, MAP4K4, TNFRSF19, ERLIN2, GDF15, UNG, ARL5B, PRDM8, NDFIP1, RGS3, TPCN1, CD83, LACC1, RHOB, ZSCAN31, REC8, DOCK4, MAP9, TMEM192, WNT5A, KCNK6, SLCO4C1, DAP, ARG2, SUSD6, TBL1X, ZNF365, MPP4, NFYA, HBEGF, SERPINB2, CERS6, LPXN, TSPAN12, SGPP2, RAB11FIP1, RIGI, CNEP1R1, PODXL, KLHL7, GAL3ST1, ETS1, CEP68, NTM, STEAP1B, CXCL11, ACKR3, PLAUR, SOD2, PPP2R1B, PRKAR2B, MAP7D2, VEGFC, KCNK1, TSLIG1, ID1, C1QTNF1, SPRING1, PPP1R9A, SEMA6A, IFI44L, GPR68, HNRNPA3, CD40, SUN3, PAPPA, ZNF362, PNISR, VDR, BRINP1, RDH10, CSGALNACT2, FGF5, ARHGDIB, ENAH, ARHGAP26, ACBD5, TAP1, TLR2, NREP, JTB, PRPS2, IRF9, KITLG, SRI, ADAMTS18, AP1M2, ADAMTS9, CHPT1, BBOF1, CLEC4E, STK17B, PPIA, STARD7, CXCL3, HERPUD1, G0S2, ENTPD7, GPRIN3, PISD, GPHN, CYLD, CNOT6, RASA3, PLCB4, TMEM158, FRMD4B, GLCCI1, SETBP1, GJB2, PDCL, PLAC8, FAXC, SEMA6D, SAA2, EMP1, MFSD2A, EPHB1, CXCL8, ADTRP, RAVER2, KLHL14, PLAT, MTPN, ARHGAP22, GPR180, VWA5A, TMEM37, FAM167A, LAMB3, ELFN2, DPY30, RGS4, STAT1, SCLY, PTPRN2, OTUB2, CYB5R4, PER3, QSER1, SRGN, TCP11L1, FBXO32, NUCKS1, CA13, RPS6KA5, UBE2N, ELK3, SERPINB8, ADCY7, DNER, IMPA2, VEZF1, COL17A1, MXI1, CTSS, GNG12, PIGV, ME1, MAP3K7CL, ECE1, UCP2, POLR1H, MYO10, ELF3, PPIF, SERPINB7, DNAJB9, TMEM64, G3BP2, SPOCD1, DUSP6, OAS1, ADORA2B, SERP1, NRP2, CTSW, KCNJ16, IL4I1, TMEM11, GPRC5A, THBD, STC1, KLF4, PM20D2, VEPH1, GSE1, RCAN1, ITIH5, NHSL1, FZD8, RPSA, NT5E, SEC24A, SLC2A12, LIN7C, STEAP1, SP100, LRIG1, CDKN1A, WSB1, DHRS3, ETV5, PTX3, BMPER, SLCO4A1, EPSTI1, PAPLN, MMP14, PNP, PELI1, LCP1, LITAF, SLC1A3, FGFR2, NEFL, PEX13, EGR1, TSPAN2, PCSK5, THRB, CTDSPL2, P2RY2, GBP3, FAM107B, SKA1, SELENOS, ZNF680, SLC44A2, MMP9, KMO, PHB2, ARTN, MLKL, TPD52, SIRPB1, CCL2, RAP1A, CDA, ZNF697, CCDC183, MMP1, CXCL2, SELENOF, LTB, CXCL5, TERF1, AK4, CCNG1, IGFBP3, MAFF, GDPD5, HSD17B4, GEM, ARRDC3, FBXO21, NCF2, ATP6V0D2, DNMBP, SIGLEC15, SLC37A2, VAV3, LRRC8B, STMP1, PTPN13, AIMP1, SLC17A5, MAP3K1, SGK2, ALOX5AP, HAS2, BCL2A1, F3, TENT5C, NAV3, RTL8B, LAMC2, PHLDB2, MEF2D, CHST1, IRAK2, MCU, HMGA2, PTPRR, SEMA3C, SUCLA2, USP36, TAF9B, DNAJB6, INHBA, ARHGAP28, PCMTD1, B3GNT7, LRCH2, RCOR1, SLC7A11, ADD3, SSR1, PRKAA1, ITGB6, ARID4A, IFIH1, EGLN3, TRIM55, SEMA7A, CXCL1, TNF, PLAU, JARID2, KLRC1, LAPTM5, CCL20, PRDX3, SLAMF8, ASB9, LCLAT1, MMP7, CDKN1C, FGF1, PROCR, TNFAIP3, MAP3K20, WIPI1, MARCHF4, COL13A1, STEEP1, PLA2G4A, GUCY1B1, SLC6A6, NFKBIE, SEMA3A, ATP8A1, CA2, GPD2, ABHD5, PTGER2, KCNK3, EID1, CCDC88C, GSTA4, RUFY3, ELL2, CDH6, CHST9, FHDC1, OAS3, MAVS, DENND6A, GLYR1, CORO2B, GALNT3, TMEM156, PLK2, CSF2, ARID3B, ABHD2, PKDCC, GAB1, PTGS1, CCL5, GPR107, ANTXR2, COQ5, HOOK3, ICAM1, HAVCR1, SAMD11, MTHFD2L, SCG5, CD82, FILIP1L, LSM5, CCRL2, ILF3, PTCH1, ANLN

Column: aging-14-204418-s004.xlsx-Differential_Data-Annotation
Caption: 283 genes were upregulated and 252 genes were downregulated in the SKA1 silencing group (**Supplementary Table 3A**)
Genes (481): VEPH1, SLC6A6, TMEM64, GPR107, SETBP1, INAVA, TNFAIP3, GSE1, ITIH5, SOD2, RAB11FIP1, ROBO4, PTGS1, SLC2A12, TMEM11, GLRX5, IL4I1, PEX13, STEAP1, KRTAP2-4, PRDX3, AKR1B10, RPSA, PLK2, SCG5, GAB1, MAP7D2, LY96, FAM43A, ZNF365, TMEM156, SLC35F6, SRI, SELENOS, KCNK1, TSLIG1, WNT5A, COPB2, UCP2, SRGN, CTDSPL2, BMPER, ARL5B, TM4SF19, STAT1, USP36, IGFBP3, STMP1, WSB1, RUFY3, ETS1, SEMA6D, NR2F6, TMEM192, LRRC8B, ETV5, MTPN, CXCL8, ARHGAP28, NDFIP1, KLHL14, ADAMTS9, PLCB4, GSAP, ARRDC3, KLRC2, ME1, PRKAR2B, SEMA5B, GPR68, G0S2, MAVS, IRF9, TSPAN12, SMIM29, MCU, MXI1, SPRY2, PDCL, ZNF395, ENO1, CNOT6, GPD2, CSF2, TPD52, KMO, VWA5A, RHOB, PAPPA, ARHGDIB, ZNF165, TCP11L1, CD40, ENAH, ADSS2, DHRS3, SWAP70, SLC19A2, PKDCC, NCOR2, CDA, ZNF362, HSD17B4, ARG2, ARID4A, LIN7C, TMEM65, CCDC183, ADORA2B, MAP3K7CL, GUCY1B1, PPIF, PTPRR, MMP9, WIPI1, MGARP, FRMD4B, LPXN, SPRING1, CCDC85B, NIM1K, RGS4, CYLD, GPHN, OAS1, SAA2, HSPA9, SLC25A40, SKA1, FGFR2, SFRP4, NFKBIE, CMBL, MAP3K20, TWF1, GALNT3, NTM, ANXA8L1, MAP3K1, CSGALNACT2, TSPAN2, SAA1, SUSD6, ACBD5, XPR1, ARHGAP26, AIMP1, FAT4, ELFN2, CCDC88C, POLR1H, FZD8, ECE1, STEAP1B, CTSW, CXCL11, PLAC8, ANXA8, CD83, SUN3, GJB2, SLCO4C1, UNG, NEFL, LRIF1, STC1, CXCL3, SUCLA2, PPP1R9A, SAMD11, SIRPB1, ITGA2, KITLG, PRPS2, DNAJB9, LRIG1, CCDC15, ABHD5, HAS2, OLFML2A, ID1, TRAF1, NRP2, APOL3, SERP1, FAM13A, ATP6V0D2, HIPK2, OTUB2, JARID2, ZNF320, LTB, VAV3, MZT1, MPP4, NHSL1, IMPA2, GPR180, PCMTD1, C1QTNF1, DENND6A, FAM167A, EPHB1, TAF9B, SGK2, MYO10, RHOBTB1, PDCD1LG2, RCOR1, C1D, TMEM158, PRDM8, C3, MAFF, CDH6, DOCK4, COL17A1, MAP4K4, SLC44A2, GDPD5, SLC1A3, TPCN1, MTHFD2L, LAPTM5, C1QTNF3, PIGV, ARHGAP22, ABHD2, LAMB3, CFI, PLAU, SIGLEC15, SERPINB7, PPIA, CERS6, RIGI, PELI1, SLFN5, CHPT1, CCL2, PHB2, NCF2, VEGFC, ELK3, CLEC4E, GOLGA8G, DPY30, COQ5, LCP1, HMOX1, ANLN, HERPUD1, ZSCAN31, AP1M2, TMEM37, C21orf91, SLC17A5, HOXA13, PALM2AKAP2, UBE2W, LCLAT1, FGF5, ARID3B, HMGA2, ITGB6, IL6, IRAK2, S1PR1, STARD7, MEF2D, OAS3, KCNK6, ANTXR2, HNRNPA3, GLCCI1, SGPP2, SLCO4A1, UBE2N, PHLDA1, CYB5R4, EPSTI1, ASB9, SERPINB2, PER3, PODXL, LAMC2, CCL20, SEMA3C, SSR1, CHST1, DAP, PTPN13, FGF1, NFYA, MMP1, ACTR3C, CXCL1, PTCH1, SEMA7A, ZNF680, PROCR, BCL2A1, ISG20, B3GNT7, SAA2-SAA4, SEMA6A, NIPSNAP2, IFI44, KCNK3, RGS3, AK4, CXCL5, PNP, PTGER2, PDE4DIP, ENTPD7, PTGIS, TAP1, RAP1A, PPP2R1B, IFI44L, THBD, GSTA4, TRIM55, VDR, DNER, MMP7, AFF3, NUCKS1, RBM43, MARCHF4, NT5E, ERLIN2, KLHL7, TNFRSF19, PTGR2, TAB2, CRLS1, GDF15, MMP14, SEMA3A, SERPIND1, PLA2G4A, RFX8, GOLT1A, ISM1, FAM107B, PTX3, PDZK1, THRB, CA13, PRKAA1, GPRC5A, PTPRN2, RCAN1, CTDSPL, REC8, CA2, PCSK5, TMTC4, ELMOD2, AREG, STEEP1, MAP9, SFXN1, EGR1, HBEGF, XDH, FAXC, STK17B, ALDH1A1, RDH10, ELL2, MTRR, HOOK3, SPOCD1, HAVCR1, RPS6KA5, NECAP2, QSER1, SARAF, F3, HOGA1, PNISR, KLF4, FILIP1L, CXCL2, PM20D2, GNG12, ZNF697, SERPINB8, COL13A1, SELENOF, P2RY2, SLAMF8, CGNL1, EIF4A2, CCRL2, PLAUR, SLC39A13, PAPLN, AKR1B15, EMP1, ELF3, SNAP25, NREP, NLRP3, CNKSR3, KCNJ16, LACC1, RTL8B, ADCY7, TERF1, TENT5C, ICAM1, TOMM5, SCLY, CHST9, MFSD2A, ADAMTS18, KLRC1, NDEL1, GEM, ATP8A1, CAV2, PLAT, TLR2, ILF3, RASA3, SLC7A11, CEP68, JTB, RAVER2, ADTRP, TAF13, ALOX5AP, DNMBP, LRCH2, GLYR1, GAL3ST1, EID1, SP100, BBOF1, CDKN1C, ARTN, SEC24A, MLKL, TBL1X, PISD, INHBA, AMACR, CNEP1R1, CORO2B, CCL5, DNAJB6, CCNG1, PHLDB2, GOLGA8F, ACKR3, SOAT1, ACSM3, CD82, STC2, DUT, VEZF1, EGLN3, G3BP2, FHDC1, LITAF, IFIH1, CTSS, ADD3, SLC37A2, GBP3, DUSP6, LSM5, NAV3, FBXO32, CDKN1A, TNF, FBXO21

Column: aging-14-204418-s004.xlsx-Diff_Data_UP-Annotation
Caption: 283 genes were upregulated and 252 genes were downregulated in the SKA1 silencing group (**Supplementary Table 3A**)
Genes (246): PALM2AKAP2, MEF2D, STC1, NCOR2, PDCD1LG2, BCL2A1, CHST1, KCNK1, ZNF165, PTPRR, GLYR1, ETS1, TNF, SERP1, TCP11L1, VEPH1, SAA2, SIRPB1, RPS6KA5, EPSTI1, KLRC2, FBXO32, MPP4, SEMA3C, TENT5C, MMP9, ISM1, MTHFD2L, ARG2, CD83, ROBO4, GEM, TNFAIP3, SPRY2, IL4I1, AFF3, SLFN5, SPOCD1, SERPINB7, PLA2G4A, DUSP6, HMGA2, AREG, IL6, PAPPA, DNER, XDH, GPR180, CTSS, LRIF1, GOLGA8F, OAS1, LTB, RGS3, BMPER, KRTAP2-4, MYO10, BBOF1, PLAUR, THBD, EMP1, EIF4A2, GOLT1A, SGPP2, MAP4K4, CA13, USP36, MARCHF4, CCL2, OTUB2, NECAP2, SEMA7A, MZT1, SLAMF8, SCG5, NT5E, RFX8, ZNF697, CSGALNACT2, SLCO4A1, GSAP, RGS4, DNAJB6, ADORA2B, PTPRN2, INHBA, SP100, LACC1, ARHGAP22, DNMBP, F3, LAMB3, CCRL2, CD40, CCDC88C, TRIM55, GALNT3, STEAP1, SOD2, MMP1, RAP1A, CORO2B, GDPD5, PODXL, ALOX5AP, CCDC15, ETV5, ANTXR2, OAS3, STK17B, WIPI1, GOLGA8G, ELL2, CCL5, DNAJB9, CXCL5, ARID3B, SLC19A2, ECE1, VEGFC, SRGN, SLC37A2, TMEM156, G0S2, STC2, CCL20, HERPUD1, PTX3, ISG20, CXCL2, IFI44L, SAA2-SAA4, GDF15, NHSL1, GPR68, B3GNT7, CYLD, INAVA, GBP3, ANXA8, DOCK4, SIGLEC15, RPSA, SERPINB2, FGF5, TPCN1, PPIF, NFKBIE, FGF1, COL17A1, JARID2, LPXN, SETBP1, GJB2, FZD8, ITGA2, CD82, SERPINB8, APOL3, RCAN1, CDKN1A, SAA1, NLRP3, CXCL1, LAMC2, C3, IRAK2, ICAM1, ADTRP, NCF2, REC8, TLR2, PRDM8, SERPIND1, CXCL8, FAM43A, MFSD2A, LY96, HBEGF, FAM167A, TAP1, SLC7A11, EPHB1, RASA3, LCP1, LAPTM5, ENTPD7, PNP, TAF13, PLAT, CLEC4E, KLF4, WNT5A, VDR, STEAP1B, CSF2, HAS2, IFI44, IRF9, ANXA8L1, NAV3, SUSD6, ARHGAP26, P2RY2, CXCL3, SLC1A3, FAM107B, SELENOS, CTSW, ARL5B, CNEP1R1, CXCL11, KCNK3, ADAMTS18, ARHGDIB, SEC24A, CDA, RIGI, C1QTNF1, KLRC1, NTM, COL13A1, KCNK6, MMP14, TMEM158, LRIG1, TM4SF19, SLC39A13, MAFF, ATP6V0D2, SUN3, ACKR3, MLKL, PDE4DIP, SEMA3A, HMOX1, IFIH1, ELK3, SLC17A5, ADAMTS9, PHLDA1, PTGS1, TRAF1, PLAU, SMIM29, NDEL1

Column: aging-14-204418-s004.xlsx-Diff_Data_Down-Annotation
Caption: 283 genes were upregulated and 252 genes were downregulated in the SKA1 silencing group (**Supplementary Table 3A**)
Genes (235): TSLIG1, SFXN1, SLC35F6, ZNF395, PKDCC, HIPK2, STARD7, ELFN2, TSPAN12, TAF9B, MCU, CEP68, GAL3ST1, GPHN, UNG, CTDSPL, ADCY7, ANLN, PROCR, ASB9, NIM1K, ENAH, RBM43, THRB, SLC25A40, PTGIS, GPD2, HSD17B4, SSR1, SFRP4, STMP1, G3BP2, EGLN3, CRLS1, MAVS, ABHD2, RCOR1, HOOK3, NREP, CHST9, ERLIN2, PHLDB2, MMP7, PAPLN, MAP3K7CL, DENND6A, OLFML2A, PTPN13, SGK2, LCLAT1, AIMP1, PEX13, GLRX5, ACTR3C, RTL8B, RHOBTB1, PDZK1, CDKN1C, TPD52, TERF1, TSPAN2, LRCH2, PTCH1, STAT1, PIGV, KMO, SEMA6D, MXI1, C21orf91, LITAF, HSPA9, CAV2, MTRR, PCSK5, SWAP70, FGFR2, ILF3, ZSCAN31, PLK2, CHPT1, PTGER2, PLCB4, FAT4, IMPA2, SNAP25, AMACR, UBE2N, XPR1, PPP2R1B, UBE2W, ITGB6, PISD, LRRC8B, CMBL, KCNJ16, GLCCI1, DPY30, ZNF320, GUCY1B1, TMEM64, GNG12, FAXC, ACBD5, IGFBP3, NUCKS1, ME1, MAP9, TMEM192, AK4, PRKAR2B, TOMM5, SOAT1, ARID4A, AKR1B10, HOXA13, JTB, EGR1, NEFL, VAV3, ZNF365, ZNF362, TMTC4, ID1, CGNL1, MGARP, PCMTD1, KLHL7, TMEM11, TMEM37, SLCO4C1, FILIP1L, SCLY, KITLG, ADD3, MAP7D2, SRI, CYB5R4, SELENOF, NDFIP1, PHB2, TMEM65, GAB1, FRMD4B, CNKSR3, STEEP1, QSER1, SEMA5B, FHDC1, C1QTNF3, ALDH1A1, RHOB, SPRING1, SLC44A2, SLC2A12, PM20D2, PRDX3, NFYA, C1D, DUT, HOGA1, CNOT6, LIN7C, ZNF680, HAVCR1, ENO1, RAVER2, COQ5, SLC6A6, LSM5, NRP2, ABHD5, RUFY3, NIPSNAP2, ELMOD2, EID1, CCDC183, VWA5A, PPIA, FBXO21, AP1M2, GSTA4, TNFRSF19, TWF1, PLAC8, KLHL14, DHRS3, PER3, COPB2, CA2, SUCLA2, NR2F6, CTDSPL2, GSE1, SAMD11, ARTN, CFI, FAM13A, HNRNPA3, CCDC85B, ARRDC3, TBL1X, RDH10, PRPS2, MAP3K1, ACSM3, PPP1R9A, DAP, POLR1H, ATP8A1, CERS6, AKR1B15, PNISR, ITIH5, PELI1, PRKAA1, RAB11FIP1, SARAF, S1PR1, GPRC5A, PTGR2, MTPN, ARHGAP28, ELF3, CDH6, ADSS2, WSB1, SKA1, UCP2, VEZF1, PDCL, SEMA6A, MAP3K20, TAB2, GPR107, CCNG1

Column: aging-14-204418-s005.xlsx-Detail-Molecules
Caption: for relevant diseases and pathway analysis based upon differential expression genes. As shown in **Supplementary Table 3B**
Genes (208): VEGFC, CDA, SPRY2, SAA2, CXCL2, ADD3, RGS4, HBEGF, PLAU, RPSA, IMPA2, PAPPA, IGFBP3, UBE2N, ID1, UCP2, NDEL1, MAP4K4, LCLAT1, ARHGAP26, THRB, CDKN1A, OAS3, MTHFD2L, ARHGDIB, PELI1, DUSP6, COPB2, GSTA4, TAP1, PODXL, WNT5A, MAP3K1, ITGB6, ALOX5AP, FAT4, AMACR, ELK3, ETS1, IFIH1, PER3, PLAC8, MAVS, CXCL11, KLRC1, SRGN, MMP7, ARHGAP22, CCL2, PTX3, PRKAA1, VAV3, COL13A1, PLAUR, C3, SEMA3C, CNKSR3, AKR1B10, GDF15, ABHD2, FGF1, KITLG, PNP, SFRP4, ELF3, IL4I1, EGLN3, CFI, TNF, DUT, IRAK2, ADAMTS9, PRKAR2B, SERPIND1, PLCB4, KCNJ16, CHST1, CDH6, TAB2, PLAT, TAF9B, IL6, SEMA3A, GPHN, CCNG1, MCU, TRAF1, OAS1, CHST9, KLF4, SAA1, XDH, PRDX3, RDH10, P2RY2, UNG, STAT1, AREG, CCL5, ENAH, PPP2R1B, RAP1A, PTCH1, NFYA, AK4, GUCY1B1, SUCLA2, TSPAN2, TLR2, AP1M2, PTGIS, CRLS1, RHOB, FGF5, PTPRR, SEMA6D, CAV2, DNAJB9, LY96, GNG12, RPS6KA5, S1PR1, PTPN13, PHB2, NFKBIE, CXCL8, NR2F6, SNAP25, NEFL, RGS3, GAB1, ABHD5, SEMA7A, RCAN1, RIGI, MMP14, F3, ENTPD7, IRF9, ARG2, CDKN1C, LSM5, ALDH1A1, KMO, COL17A1, CD40, SOD2, CD83, VDR, PRPS2, PLK2, HMGA2, PTGER2, NT5E, WIPI1, ADCY7, HSD17B4, MMP9, TERF1, PLA2G4A, TWF1, ME1, MEF2D, MAFF, ATP6V0D2, INHBA, ADSS2, ITGA2, SGPP2, TNFAIP3, FGFR2, ADORA2B, SEMA6A, LTB, HSPA9, DHRS3, MMP1, CHPT1, EPHB1, NRP2, HOGA1, HIPK2, NLRP3, TAF13, CSGALNACT2, CXCL5, CXCL3, BCL2A1, ICAM1, DNAJB6, ECE1, HMOX1, ARTN, NCF2, USP36, CCL20, FZD8, GPD2, THBD, EGR1, RCOR1, CD82, CSF2, MAP3K20, CXCL1, JARID2, HERPUD1, PTGS1

Column: aging-14-204418-s003.docx-0-Gene
Caption: to the SKA1-related complexes, while 120 proteins were shared by both groups (Figure 4A). **Supplementary Table 2**
Genes (81): NUTM2A, RPL36AL, H2BC17, TUBA1C, SPRR2F, S100A8, CCT7, H2BC11, ZNF831, HNRNPH3, SPRR2G, CAT, RPL8, PCMT1, SKA1, RPS29, NUTM2F, SPRR2A, NUTM2D, NUTM2E, BLVRB, AZGP1, KRT74, RPL10L, PRDX2, HELZ, SLC4A1, NUTM2B, H2BC26, H2BC1, SPRR2D, LTF, LYZ, GRN, SPRR2B, RPL36A, MICAL3, SLPI, H2BC21, DEFA3, RPS19, PTPRO, MRPS14, RPS18, RPS3A, RPL39, TUBA4A, RPS15, SAFB, RPL24, HIBCH, RPS11, TGM3, SHROOM3, RPL35A, THRAP3, CDSN, SPRR2E, RPL23, MLLT3, CCT6A, RPL28, HBA1, HNRNPA1, SETD2, RPL10, RPS14, KRT6C, SLIRP, RPS25, RPS2, H2BC3, TUBA1A, PRDX1, NUTM2G, EIF4A2, SUPT5H, CA1, RPL19, DEFA1, RTCB

Column: aging-14-204418-s007.xlsx-Detail-Unnamed_1
Caption: the top 3 related networks encompassed organismal harm and abnormalities, gastrointestinal sickness, and cancer (**Supplementary Table 3D**)
Genes (594): ATP6V1B1, MTRR, SLC44A2, DAPP1, DOCK4, SERPIND1, CCDC183, MAP3K20, SFN, ZXDC, SAMD11, PEX13, FZD4, PTX3, ELSPBP1, HIPK2, MYO1E, SFXN1, KYNU, CHST1, S1PR2, WIPI1, BRINP1, FLVCR1, VDR, PRKAA1, LAD1, BMF, NIPSNAP2, DAGLB, KITLG, GLCCI1, SLC6A6, JTB, CNEP1R1, TMEM64, MTA1, ILF3, STAT1, SARAF, FOXP1, REL, NEFL, CXCL3, NTM, S1PR4, ITIH5, PROCR, ESR1, STN1, TNS4, APOL3, PNP, DNAH8, ACTN3, GLYR1, MAPK7, KLHL21, FZD8, PPIF, TM4SF19, UBE2N, BRD2, GNRH2, PTPRN2, AIMP1, MXI1, PPOX, FHDC1, CTHRC1, ACKR1, ABCB7, PRPS2, MTHFD2L, AFF3, PPIG, GPD2, ELL2, SEMA3C, SEMA3A, MARCHF4, H2AC8, DNAJB9, DNTTIP1, TAP1, DPY30, ITGB6, THBD, ANLN, FGF6, PLAC8, DHRS3, BMPER, CERS6, GDPD5, NHSL1, ELAVL1, ABHD2, APP, ARID3B, RAB11FIP1, CUL3, GDF15, CDKN1C, GPT, MZT1, SAA2, F3, LPXN, PHLDB2, ADCY7, SEMA5B, WT1, RGS3, CCDC15, XDH, CA2, STEAP1, SUCLG1, TWF1, CDH6, SLCO4A1, AKT1, CSGALNACT2, IRAK2, CD82, FGF1, HRAS, PDE4DIP, RLN2, SIGLEC15, INHBA, FGFR2, FGF20, USP36, TMEM65, PDZK1, PXDC1, GSTA4, PLA2G4A, SERPINB7, AMACR, SLC7A11, RHOBTB1, ENAH, LIN7C, CHST9, ATP8A1, OLFML2A, LAMC2, ADGRE5, FAT4, OTUB2, LRCH2, MTPN, LAPTM5, CXCL2, PLAUR, GSAP, MMP1, CSF2, SRPK2, SLC52A2, BRIP1, CCL2, TRIM63, EGLN3, TMEM156, NAV3, PRKAA2, PLAT, PPP2R1B, NFKBIE, TGFB1, WNT16, ACSM3, P2RY6, RCOR1, SLC35F6, POU5F1, CTSS, PKDCC, ZSCAN31, ASB9, PLCB4, GPRIN3, GLIPR1, DENND6A, MOSPD2, MFSD2A, FECH, ABCB10, HERPUD1, THRB, TNFAIP3, SP100, IL4I1, UBE2S, VEPH1, VEGFC, PTGER2, VEZF1, DGUOK, TSLIG1, ADSS2, EMP1, DEPDC1, INAVA, TENT5C, ZNF395, MAP3K1, FAM13A, SLC39A14, FAM167A, LACC1, MGARP, ANTXR2, VAV1, TFAP2C, HNRNPA3, ELF3, SEMA7A, ROBO4, DNMBP, TSLIG3A, CCDC85B, CTNNB1, ZC3H10, SERPINB2, TMEM11, FOXO1, ARHGAP28, NFYA, GSE1, KCNK3, FBXO32, TNFRSF19, KLF4, SFRP4, MMD, KMO, NDP, FKBP14, VWA5A, FBXO21, TRIM55, ELFN2, G0S2, HSP90AA1, B3GNT7, GBP3, TOMM5, UNG, PODXL, CORO2B, STC2, LRIF1, IMPA2, LAMB3, MAZ, VAV3, CEMIP2, EGR1, NT5E, ETV5, LTB4R2, EPSTI1, PRDM8, WNT5A, CXCL1, CD40, CXCL11, COPB2, AKR1B10, STEEP1, RPS6KA5, PISD, GPRC5B, IGFBP3, SCLY, PLAU, RAPGEF6, HPD, COL15A1, MYO10, BMP7, RAF1, DAP, MCU, TSC22D1, HSD17B4, PAPLN, GPHN, RHOB, CGNL1, GUCY1B1, REC8, CRLS1, CCNG1, PPP1R9A, SIRPB1, CELSR2, PHLDA1, RIGI, KRAS, SLC17A5, AGO4, LCLAT1, IFI44, NDFIP1, CXCR6, KISS1R, P2RY2, ZNF365, TLR2, SLC52A1, CHPT1, KCNK1, PTPRR, STC1, PPP2R5C, UCP2, SBNO2, MLKL, SERPINB8, GJB2, C1QTNF1, DYNLL1, TNF, SRGN, DUOX1, PRPF38B, GDF3, PER3, C1D, SERP1, COL17A1, SETBP1, FZD6, ARL5B, CNKSR3, TAF9B, SPRED1, C21orf91, EPHB1, GPR146, LRIG1, PLK2, SLC39A13, SLC2A12, HSD11B1, ATP6AP1, SLC19A2, OAS3, LSM5, CDKN1A, HOOK3, MUC5B, SFSWAP, LRRC8B, HMOX1, SKA1, PCK2, HAS2, PLCL2, HSPA9, ID1, TMEM192, LMNA, CXCL8, CCL16, PTPA, TBL1X, SAA1, NREP, ACBD5, CTSW, ARHGAP26, NR2F6, IL1A, GLRX5, POLR1H, EID1, HOXA13, SEMA6D, PTGS1, SNAP25, RGS4, FGF5, PTPN13, P2RY1, CDA, DDIT3, TPCN1, MMP14, ABHD5, HIC1, PAPPA, FASLG, MAFF, ADTRP, ADD3, PSENEN, CYLD, NLRP3, BCL2A1, CCL20, ARHGAP22, ELMOD2, G3BP2, NIM1K, ZNF544, IL20RA, PTBP1, KLRC1, NUCKS1, CDCA2, LCP1, RAVER2, RGS14, DNAJB6, COQ5, SMIM29, SWAP70, PTGR2, LY96, SLC25A40, ACKR3, SOAT1, GPR20, ME1, UBE2W, PCMTD1, IL17RD, C3, PM20D2, CXCL5, STK17B, RPSA, CNOT6, PPP1CA, NXF1, ADAMTS18, ERLIN2, NRP2, FILIP1L, SLCO4C1, GAL3ST1, ZNF680, ARHGDIB, BDKRB1, DUSP6, ZNF165, NECAP1, S1PR3, TNFRSF10A, ENTPD7, TP73, MAVS, NUDT14, ADORA2B, NCK1, COPS5, SUCLA2, HTR2B, ELK3, ABCC5, ALDH1A1, AREG, PPIA, TAL1, TMEM158, CAV2, AK4, SOD2, FGFBP1, GPR107, BRCA1, SLC1A4, IFIH1, SH2D3A, MMP7, SPRY2, ARRDC3, NDEL1, RDH10, LTB, BBOF1, SGPP2, TSPAN12, GPRC5A, NCOR2, BOK, KCNK6, PNISR, SSR1, ECE1, TCP11L1, GSTP1, TRAF1, SPRING1, FRMD4B, PCSK5, FBXO2, TERF1, SEMA6A, RPS21, CCRL2, FAM43A, NECAP2, CLEC4E, TMEM17, MAP4K4, CTDSPL2, TPD52, COPE, PAQR3, PPP2CA, MMP9, KCNJ16, SUSD6, SHMT2, PALM2AKAP2, IL6, VEZT, COL13A1, SELENOF, PRDX3, HMGB3, HNF4A, JARID2, KLHL7, OAS1, ETS1, DUT, OMA1, ADAMTS9, TOX, SEC24A, SGK2, IRAK1, HMGA2, PTCH1, ARG2, GEM, WSB1, TMEM37, LITAF, DUSP3, ICAM1, SFXN4, TAF13, ARTN, TAB2, FHIP1B, PELI1, COX15, ICAM3, QSER1, SLC30A5, TMTC4, NR3C1, SLAMF8, SRI, GGA3, PHB2, RTL8B, EGFR, ATP6V0D2, COTL1, PTGIS, SLFN5, MAP3K7CL, SELENOS, GGA2, SCG5, ALOX5AP, CTDSPL, HAVCR1, CPOX, IFI44L, ACTR3C, GPR180, ZNF362, MPP4, GALNT3, S1PR1, ARID4A, PLPP1, MAPK1, CYB5R4, CFI, RUFY3, ZNF697
